Source: Rummagene, which extracts columns of genes from supplementary tables. Genes are given as human symbols even where the study used another organism, and not in the table's order.

Genes (117): ABHD17C, AGT, AK5, AKR1C4, AKT3, ANKFN1, ANPEP, ANXA11, AP2B1, BICC1, BTBD7, BTNL9, C1RL, C22orf42, CACHD1, CACNA1A, CALU, CAPN10, CASZ1, CDKN2D, CEBPD, CELSR3, CFAP44, CGNL1, CHLSN, COPS8, COX11, CRIP2, DAGLB, DCUN1D1, DDR1, DEPP1, DES, DHRS13, DLG2, DRC5, DRC9, DRD4, EDIL3, ELF3, ELL, ELP3, ERGIC2, FAM135A, FAM24A, FASTKD4, FGF12, FGFR2, GAREM2, GJA10, GLYCTK, GPR35, GRB10, GTF2H4, HIPK4, HIVEP3, HLA-DPA1, HLA-DPB1, IL1R1, IPO11, IQSEC1, KCNA5, KCNAB2, KCNQ4, KLC1, KLRK1, KRT28, KRT80, LCE3A, LRRK1, LUC7L2, LYL1, MESP1, MRPL14, MRPL38, MRPS2, MUC5B, NDST4, NEUROD4, NINJ2, NKAIN3, NOS1AP, OR7D2, OTUD4, PAAF1, PAM, PANX1, PAQR4, PHLDA3, PTDSS2, RASD2, RASSF4, REEP3, SHANK3, SHB, SLC27A3, SLC38A2, SLC6A3, SMOC2, SNED1, SRCIN1, STRA6, SYNM, TAL1, TGFB1I1, TIAM2, TLCD3A, TMC4, TMEM239, ULK2, UQCRC1, VAX1, WDR18, WSCD2, ZNF20, ZNF575, ZNF860
Column: 13148_2018_439_MOESM1_ESM.xlsx-Supplementary_table_2-Closest_TSS_gene
Caption: The bisulfite pyrosequencing assay was designed with PyroMark Assay Design 2.0 (Qiagen; Additional file **1**)  Supplementary tables. (XLSX 69 kb)

Genes (80): ABHD17C, AKR1C4, ANPEP, ANXA11, ATP10A, BICC1, BTBD7, BTNL9, C22orf42, CACHD1, CACNA1A, CALU, CAPN10, CASZ1, CDKN2D, CELSR3, CFAP44, CRIP2, DAGLB, DCUN1D1, DES, DHRS13, DLG2, DRC5, DRD4, EDIL3, ELL, ELP3, FAM135A, FAM24A, FBF1, GAREM2, GLYCTK, GTF2H4, HEPHL1, HIPK4, HIVEP3, HLA-DPB1, IQSEC1, KCNAB2, KCNQ4, KRT28, LCE3A, LRRK1, MAGOH, MBOAT7, MESP1, MRM3, MRPL14, MRPS2, NDST4, NEUROD4, NFIX, NINJ2, NKAIN3, NOS1AP, OSBPL10, PAM, PAQR4, PRKDC, PROSER2, RASD2, RASSF4, SHANK3, SHB, SLC38A2, SLC6A3, SMOC2, SNED1, SRCIN1, STRA6, SYNM, TAL1, TGFB1I1, TIAM2, ULK2, UQCRC1, WSCD2, ZNF426, ZNF575
Column: 13148_2018_439_MOESM1_ESM.xlsx-Supplementary_table_2-UCSC_gene
Caption: The bisulfite pyrosequencing assay was designed with PyroMark Assay Design 2.0 (Qiagen; Additional file **1**)  Supplementary tables. (XLSX 69 kb)

Paper: PMC5767049
